Gene lists read by software from the paper's tables and supplementary files (Rummagene). Names were converted to human gene symbols, whatever the organism studied; row order is not kept.

Genes (199): AK2 ANP32E ASF1A ASF1B ATAD2 AURKA AURKB BARD1 BIRC5 BRCA1 BRCA2 BRMS1L BUB1B CBX5 CCNB2 CCNE1 CCP110 CDC20 CDC25A CDC25B CDCA3 CDCA8 CDK1 CDK4 CDKN1A CDKN1B CDKN2A CDKN2C CDKN3 CENPE CENPM CHEK1 CHEK2 CIT CKS1B CKS2 CNOT9 CSE1L CTCF CTPS1 DCK DCLRE1B DCTPP1 DDX39A DEK DEPDC1 DIAPH3 DLGAP5 DNMT1 DONSON DSCC1 DUT E2F8 EED EIF2S1 ESPL1 EXOSC8 EZH2 FASTKD4 GINS1 GINS3 GINS4 GSPT1 H2AX H2AZ1 HELLS HMGA1 HMGB2 HMGB3 HMMR HNRNPD HUS1 ILF3 ING3 IPO7 JPT1 KIF18B KIF22 KIF2C KIF4A KPNA2 LBR LIG1 LMNB1 LUC7L3 LYAR MAD2L1 MCM2 MCM3 MCM4 MCM5 MCM6 MCM7 MELK MKI67 MLH1 MMS22L MRE11 MSH2 MTHFD2 MXD3 MYBL2 MYC NAA38 NAP1L1 NASP NBN NCAPD2 NME1 NOLC1 NOP56 NUDT21 NUP107 NUP153 NUP205 ORC2 ORC6 PA2G4 PAICS PAN2 PCNA PDS5B PHF5A PLK1 PLK4 PMS2 PNN POLA2 POLD1 POLD2 POLD3 POLE POLE4 POP7 PPM1D PPP1R8 PRDX4 PRIM2 PRKDC PRPS1 PSIP1 PSMC3IP PTTG1 RACGAP1 RAD1 RAD21 RAD50 RAD51AP1 RAD51C RAN RANBP1 RBBP7 RFC1 RFC2 RFC3 RNASEH2A RPA1 RPA2 RPA3 RRM2 SHMT1 SLBP SMC1A SMC3 SMC4 SMC6 SNRPB SPAG5 SPC24 SPC25 SRSF1 SRSF2 SSRP1 STAG1 STMN1 SUV39H1 SYNCRIP TACC3 TCF19 TFRC TIMELESS TIPIN TK1 TMPO TOP2A TP53 TRA2B TRIP13 TUBB TUBG1 UBE2S UBE2T UBR7 UNG USP1 WDR90 WEE1 XPO1 XRCC6
Column: mmc5.xlsx-Table_S4-Unnamed_15
Caption: genes with FPKM >1 in at least one sample. Among ∼2,000 DE genes found (**Table S4**)  Table S4. Differential Expression Results for WT and AVL9- or DENND5A-KD Cells, Related to Figure 4

Genes (1572): A2M AATF ABCA1 ABCA2 ABCA3 ABCB10 ABCB6 ABCC4 ABCC5 ABCC9 ABCE1 ABCF2 ABHD3 ABI3 ABT1 ABTB2 ACACA ACAD10 ACAD8 ACADM ACAN ACAP3 ACAT2 ACE ACHE ACKR3 ACLY ACO2 ACOX1 ACOX3 ACP1 ACP3 ACP5 ACRV1 ACSL1 ACSM3 ACSS2 ACTB ACTG1 ACTMAP ACTR1A ACTR3 ACVR2A ACVR2B ACY1 ACYP2 ADAM10 ADAM12 ADAM22 ADAM8 ADAMTS17 ADAMTS19 ADAMTS3 ADAMTSL4 ADCK1 ADCY3 ADCY9 ADD3 ADGRB2 ADGRE2 ADHFE1 ADISSP ADK ADM ADNP ADPRHL1 ADRA1B ADSS2 AEBP1 AEN AFAP1 AFF4 AGER AGMAT AGO2 AGO4 AGPAT3 AGPS AGRN AGRP AHCTF1 AHCY AHCYL1 AHSA1 AHSG AIF1 AIFM1 AIFM3 AIMP2 AK2 AK3 AK4 AKAP1 AKAP10 AKAP12 AKAP9 AKR1A1 AKR1C1 AKR1C2 AKR1C3 AKR7A2 AKT1 AKT2 ALAS2 ALB ALDH18A1 ALDH1A2 ALDH2 ALDH3B1 ALDH6A1 ALDH9A1 ALDOA ALG1 ALG3 ALG5 ALKBH1 ALOXE3 ALX4 ALYREF AMD1 AMMECR1 AMMECR1L AMPD2 AMPD3 ANAPC10 ANAPC13 ANAPC16 ANGPT2 ANGPTL4 ANKHD1 ANKHD1-EIF4EBP3 ANKMY2 ANKRD12 ANKRD13B ANKRD17 ANKS1A ANKZF1 ANLN ANO2 ANXA1 ANXA4 ANXA6 ANXA7 AP1S2 AP3D1 AP3M1 AP3S1 AP4B1 AP4E1 AP4M1 AP4S1 APBA3 APC APEX1 APLN APOA4 APOA5 APP APPL1 AQP1 AQP3 AQR ARF1 ARF4 ARF6 ARFGAP2 ARFGAP3 ARFIP2 ARFRP1 ARHGAP12 ARHGAP17 ARHGAP20 ARHGAP25 ARHGAP44 ARHGEF1 ARHGEF16 ARHGEF2 ARHGEF28 ARHGEF5 ARHGEF7 ARID3B ARID4A ARL1 ARL2 ARL3 ARL4A ARL6IP1 ARL6IP5 ARMC6 ARMCX1 ARMCX2 ARMCX3 ARMCX4 ARMCX6 ARPC4 ARPC5 ARPP19 ARRB2 ARRDC3 ARRDC4 ARSB ARVCF ARX ASAH1 ASAP3 ASB1 ASB13 ASB16 ASCL1 ASCL2 ASH2L ASPHD1 ASPM ASPSCR1 ASS1 ASXL1 ATAD3A ATAD3B ATF1 ATF4 ATF6 ATF7 ATF7IP ATG12 ATG3 ATG5 ATIC ATL1 ATL2 ATM ATOH8 ATP1A2 ATP1B1 ATP1B3 ATP5F1B ATP5F1C ATP5F1E ATP5MC1 ATP5MC2 ATP5PB ATP5PO ATP6V0B ATP6V1A ATP6V1C1 ATP6V1D ATP6V1G2 ATP6V1H ATP7A ATP8A1 ATP8B1 ATRX ATXN10 ATXN3 ATXN7L2 ATXN7L3 AUH AURKA AVP AVPI1 AZIN1 B3GALT1 B3GALT2 B3GALT6 B3GNT9 B4GALT2 B9D2 BACH1 BACH2 BAG2 BANF2 BAP1 BARD1 BARHL1 BATF2 BATF3 BAX BAZ1B BBC3 BCAM BCAR1 BCAS3 BCAT1 BCAT2 BCCIP BCKDHA BCKDHB BCL11B BCL2 BCL2L1 BCL2L12 BCL3 BCL6 BCL7C BCL9 BCL9L BCO2 BCOR BDNF BEND4 BEX1 BEX2 BFAR BHLHA15 BHLHE40 BHLHE41 BIRC3 BIRC5 BIRC6 BKGD BLK BLM BLMH BLOC1S1 BLZF1 BMAL1 BMP2 BMP2K BMP4 BMP6 BMP7 BOK BOP1 BRCA1 BRCA2 BRD2 BRDT BSG BTBD1 BTG1 BTN2A1 BUB1 BUB3 BUD23 BYSL BZW1 BZW2 C11orf21 C14orf132 C1QBP C1QTNF5 C1orf159 C1orf21 C1orf54 C21orf91 C2CD2L C2CD4A C5orf46 C9orf43 C9orf85 CA10 CA14 CA2 CA7 CACNA1D CACNB1 CACNB2 CACNG3 CACUL1 CACYBP CAD CALB1 CALB2 CALD1 CALM2 CALM3 CALML4 CALR CAMK2D CAMK2N2 CAMK4 CAMKK1 CAMKK2 CAMKMT CAMKV CANX CAP1 CAPN1 CAPS CAPZA1 CARD16 CARD9 CASP1 CASP3 CASP8 CASP8AP2 CASP9 CAST CATSPER2 CAV1 CAVIN1 CBARP CBFA2T3 CBS CBX1 CBX3 CBX5 CBX6 CBX8 CCAR1 CCDC124 CCDC126 CCDC6 CCDC78 CCDC82 CCDC93 CCER1 CCHCR1 CCKBR CCL14 CCL2 CCL20 CCL5 CCL7 CCN1 CCN2 CCNA1 CCNA2 CCNB1 CCNB2 CCNC CCND1 CCND2 CCNE1 CCNG2 CCNH CCNI CCNYL1 CCT2 CCT3 CCT4 CCT5 CCT7 CCT8 CD151 CD164 CD180 CD1D CD2 CD2AP CD320 CD37 CD3E CD47 CD48 CD59 CD63 CD72 CD74 CD79B CDC14A CDC16 CDC20 CDC25A CDC25B CDC25C CDC42EP3 CDC45 CDC6 CDCA7 CDCA7L CDCA8 CDH2 CDK1 CDK10 CDK16 CDK2 CDK20 CDK2AP2 CDK4 CDK5R1 CDK6 CDKL3 CDKL5 CDKN1A CDKN1B CDKN1C CDKN2A CDKN2B CDKN2C CDKN3 CDS2 CDX1 CEACAM5 CEBPA CEBPB CEBPZ CELF1 CELF4 CELSR3 CEP57 CEP63 CEP83 CEP95 CEPT1 CFB CFDP1 CFL1 CFP CGN CGREF1 CH25H CHAF1B CHCHD10 CHD1L CHD4 CHERP CHKA CHMP2A CHPF2 CHRM1 CHRNA7 CHRNB1 CHST11 CHST12 CIAO1 CIART CIB1 CIRSR CISH CITED1 CITED2 CKAP2L CKS1B CKS2 CLCA4 CLCN1 CLCN2 CLCN3 CLCN6 CLCN7 CLDN4 CLDND1 CLEC11A CLIC4 CLINT1 CLIP2 CLK1 CLMB CLN3 CLNS1A CLP1 CLPB CLSTN3 CLTC CLUL1 CMAS CMTM6 CMTM8 CNBP CNDP2 CNNM1 CNOT2 CNOT4 CNPPD1 CNPY2 CNPY3 CNST CNTN2 COG5 COIL COL1A1 COL1A2 COL25A1 COL2A1 COL3A1 COL4A1 COL4A2 COL5A1 COL6A3 COMMD3 COMMD8 COPB1 COPS2 COPS3 COPS5 COPS7A COPZ1 COQ8A CORO1C COX15 COX5A COX7A2L COX7C CPD CPEB4 CPN1 CPNE2 CPNE3 CPNE5 CPSF1 CPT1A CR2 CRABP2 CRADD CRAT CREB1 CREBL2 CREBRF CREBZF CREM CRIP2 CRIPT CRK CRMP1 CRYAB CRYBG2 CSDE1 CSE1L CSF2RB CSH2 CSK CSMD3 CSPG4 CSRP1 CSRP3 CST5 CSTB CSTF2 CSTF3 CTBP2 CTBS CTDSP1 CTH CTIF CTNND1 CTPS1 CTSA CTSB CTSC CTSD CTSF CTSH CTSK CUL1 CUL5 CUTA CUTC CWC27 CXCL1 CXCL10 CXCL13 CXCL14 CXCL16 CXCL2 CXCL3 CXCL6 CXXC1 CYB561D2 CYBA CYC1 CYCS CYFIP2 CYP2D6 CYP51A1 CYTH2 CYTIP DAB2 DAP3 DAXX DAZAP1 DAZAP2 DAZL DBI DBP DCAF11 DCAF13 DCAF17 DCAF4 DCAF8 DCHS1 DCK DCPH1 DCT DCTN3 DCTN4 DCTPP1 DCUN1D4 DDB1 DDB2 DDIT3 DDX1 DDX10 DDX11 DDX17 DDX18 DDX21 DDX28 DDX3X DDX4 DDX41 DDX5 DEF6 DEGS1 DEK DENND2D DEPDC7 DEPP1 DFFA DGAT2 DGCR6 DGKA DGKD DGKZ DHCR7 DHODH DHX15 DHX35 DIABLO DIAPH1 DIS3L DKC1 DKK3 DLC1 DLGAP4 DLL3 DLL4 DLST DLX1 DLX2 DMAC2L DMAP1 DMTF1 DMTN DNAAF1 DNAAF19 DNAAF6 DNAI1 DNAJA2 DNAJB1 DNAJB5 DNAJB6 DNAJB9 DNAJC10 DNAJC11 DNMT3A DNTT DNTTIP2 DOHH DOLK DOP1A DPAGT1 DPF1 DPM1 DPM2 DPP7 DPY30 DPYSL3 DPYSL5 DRD1 DRG1 DSCAM DSG1 DTL DTNA DUSP1 DUSP18 DUSP2 DUSP4 DUSP6 DUSP7 DUSP9 DUT DVL2 DYM DYNC1LI1 DYRK1B DZIP1 E2F1 E2F3 E2F5 E2F8 EBAG9 EBNA1BP2 EBP ECE1 ECE2 ECT2 EDN1 EEA1 EEF1A1 EEF1A2 EEF1B2 EEF1E1 EFNB1 EFTUD2 EGF EGLN2 EGR3 EHD1 EI24 EIF1AX EIF2A EIF2B1 EIF2S1 EIF2S2 EIF2S3 EIF3A EIF3B EIF3C EIF3D EIF3E EIF3I EIF3J EIF3K EIF4A1 EIF4A3 EIF4B EIF4E EIF4E2 EIF4EBP2 EIF4G1 EIF4G2 EIF4H EIF5A EIF5A2 EIF5AL1 ELAVL1 ELAVL3 ELAVL4 ELK1 ELL ELOVL1 ELOVL5 ELOVL6 EMC8 EME1 EMP1 EN1 EN2 ENDOG ENDOU ENO1 ENO2 ENO3 ENOPH1 ENPEP ENPP2 ENPP6 ENTPD7 EPB41 EPB41L3 EPB41L4B EPB42 EPC1 EPHA1 EPHA2 EPHX1 EPM2A EPOR EPRS1 EPS8 ERBB2 ERCC6 EREG ERF ERH ERLIN1 ERO1A ERO1B ERP44 FAM216A FASTKD4 FAXDC2 GATB GCFC2 GET3 GSDME GUCD1 HAPSTR1 HDHD5 HELZ2 HILPDA KANSL1L KICS2 LDLRAD4 LTAP1 MAP3K20 MGARP MIA2 MICOS13 MIDEAS MISP MPC1 MRM3 MTREX NELFE NKAPD1 NOL4L NREP OSER1 PELP1 PES1 PFN1 PHAX PHF5A PHF6 PIN4 PINX1 PIWIL1 PIWIL2 PIWIL3 PIWIL4 PKM PKN2 PLEC PNISR PNN PNO1 PNPT1 POLDIP3 POLR1G POLR2A POLR2B POLR2D POLR2G POLRMT POP1 POP4 POP7 POU5F1 PPAN PPARGC1A PPARGC1B PPHLN1 PPIA PPIB PPIE PPIG PPIL4 PPP1CC PPP1R10 PPP1R8 PPP5C PPRC1 PRDM14 PRDX1 PRKDC PRKRA PRKRIP1 PRMT1 PRMT2IP PRP4K PRPF3 PRPF31 PRPF38A PRPF38B PRPF39 PRPF4 PRPF40A PRPF40B PRPF6 PRPF8 PRR3 PRRC2A PRRC2B PRRC2C PSIP1 PSMA1 PSMA6 PSMC1 PSMD4 PSPC1 PSTK PTBP1 PTBP2 PTBP3 PTCD1 PTCD2 PTCD3 PTCHD4 PTPN1 PTRH1 PUF60 PUM1 PUM2 PURA PURB PURG PUS1 PUS10 PUS3 PUS7 PUS7L PUSL1 PWP2 PXYLP1 PYM1 QKI QTGAL R3HDM1 R3HDM2 RAB5IF RAD51AP1 RAE1 RALY RALYL RAN RANBP2 RARA RARS1 RARS2 RAVER1 RAVER2 RBBP6 RBBP7 RBFOX1 RBFOX2 RBFOX3 RBM10 RBM11 RBM12 RBM12B RBM14 RBM15 RBM15B RBM17 RBM18 RBM19 RBM20 RBM22 RBM23 RBM24 RBM25 RBM26 RBM27 RBM28 RBM3 RBM33 RBM34 RBM38 RBM39 RBM4 RBM41 RBM42 RBM43 RBM44 RBM45 RBM46 RBM47 RBM4B RBM5 RBM6 RBM7 RBM8A RBMS1 RBMS2 RBMS3 RBMX RBMX2 RBMXL1 RBMXL2 RBMXL3 RBMY1A1 RBMY1B RBMY1C RBMY1D RBMY1E RBMY1F RBMY1J RBPMS RC3H1 RC3H2 RCAN3 RCC1L RCC2 RCL1 RDM1 RDX REPIN1 REXO4 RFTN1 RIGI RIMS1 RIPPLY3 RNASEH1 RNASEH2A RNASEL RNASET2 RNF20 RNF40 RNMT RNPC3 RNPS1 RO60 ROCK2 RP9 RPF1 RPF2 RPGR RPL10 RPL10A RPL11 RPL12 RPL13 RPL13A RPL14 RPL15 RPL17 RPL18 RPL18A RPL19 RPL21 RPL22 RPL23 RPL23A RPL24 RPL26 RPL27 RPL27A RPL28 RPL29 RPL3 RPL30 RPL31 RPL32 RPL34 RPL35 RPL35A RPL36 RPL36A RPL37 RPL37A RPL38 RPL39 RPL39L RPL3L RPL4 RPL41 RPL5 RPL6 RPL7 RPL7A RPL7L1 RPL8 RPL9 RPLP0 RPLP1 RPLP2 RPN1 RPP14 RPP25 RPP30 RPS10 RPS11 RPS12 RPS13 RPS14 RPS15 RPS15A RPS16 RPS17 RPS18 RPS19 RPS19BP1 RPS2 RPS20 RPS21 RPS23 RPS24 RPS25 RPS26 RPS27 RPS27A RPS27L RPS28 RPS3 RPS3A RPS4X RPS4Y1 RPS4Y2 RPS5 RPS6 RPS7 RPS8 RPS9 RPSA RPUSD1 RPUSD2 RPUSD3 RPUSD4 RRBP1 RRP1 RRP12 RRP1B RRP36 RRP7A RRP8 RRP9 RRS1 RSL1D1 RSRC2 RTCA RTF1 RTN4 S100A16 S100A4 SAFB SAFB2 SAMD4A SAMD4B SAMHD1 SAMSN1 SAP18 SARNP SARS2 SART1 SART3 SBDS SCAF1 SCAF11 SCAF4 SCAF8 SCG3 SEC23IP SEC61B SEC63 SECISBP2 SECISBP2L SEPSECS SERBP1 SERPINH1 SETD1A SETD1B SF1 SF3A1 SF3A2 SF3A3 SF3B1 SF3B2 SF3B3 SF3B4 SF3B6 SFPQ SFSWAP SIN3A SKIC2 SLBP SLC16A3 SLC25A11 SLC25A5 SLC3A2 SLC49A4 SLFN11 SLIRP SLTM SLU7 SMARCE1 SMC1A SMG1 SMG6 SMIM14 SMN1 SMN2 SMNDC1 SND1 SNIP1 SNRNP200 SNRNP35 SNRNP40 SNRNP70 SNRPA SNRPA1 SNRPB SNRPB2 SNRPC SNRPD1 SNRPD2 SNRPD3 SNRPE SNRPF SNRPG SNRPN SNTB2 SNUPN SNW1 SON SORBS2 SOX11 SOX2 SOX9 SPATC1L SPATS2 SPATS2L SPEN SPI1 SPTBN1 SRBD1 SREK1 SRF SRFBP1 SRP14 SRP19 SRP54 SRP68 SRP72 SRP9 SRPK1 SRPK2 SRPRA SRRM1 SRRM2 SRRM4 SRRT SRSF1 SRSF10 SRSF11 SRSF12 SRSF2 SRSF3 SRSF4 SRSF5 SRSF6 SRSF7 SRSF8 SRSF9 SSB SSBP1 SSRP1 STAU1 STAU2 STEEP1 STIP1 STPG1 STRAP STRBP STXBP1 SUB1 SUCLG1 SUGP1 SUGP2 SUMO1 SUMO2 SUPT16H SUPT5H SUPT6H SUPV3L1 SURF6 SUZ12 SYF2 SYNCRIP SYNE1 SYNJ1 SYNJ2 TAF15 TARBP1 TARBP2 TARDBP TARS1 TARS2 TARS3 TBCA TBL2 TBL3 TCERG1 TCF20 TCOF1 TCP1 TDRD10 TDRD3 TDRD7 TDRD9 TDRKH TEP1 TERT TES TFAM TFB1M TFB2M TFRC THG1L THOC1 THOC2 THOC3 THOC5 THOC6 THOC7 THRA THRAP3 THUMPD1 THUMPD2 THUMPD3 TIA1 TIAL1 TIMM50 TLE5 TLR3 TLR7 TLR8 TLR9 TMEM248 TMEM258 TMSB4X TNPO1 TNRC6A TNRC6B TNRC6C TNS1 TOP1 TOP2A TOP3B TOP6BL TOR4A TPD52L2 TPR TPT1 TRA2A TRA2B TRAP1 TRDMT1 TRIM21 TRIM25 TRIM28 TRIM32 TRIM56 TRIM71 TRIP6 TRMT1 TRMT10A TRMT10C TRMT11 TRMT13 TRMT1L TRMT2A TRMT6 TRMU TRNAU1AP TRNT1 TRUB1 TRUB2 TSFM TSN TSNAX TSR1 TSR3 TST TUBA1B TUBB4B TUFM TUT1 TUT4 TUT7 TWF2 TXN TYMS TYW5 U2AF1 U2AF1L4 U2AF2 U2SURP UBA1 UBAP2 UBAP2L UBC UBE2I UBE2L3 UBE2N UBE2O UBFD1 UBR5 UBTF UCHL5 UHMK1 UNC50 UNK UPF1 UPF2 UPF3A UPF3B UQCC2 URB1 URI1 USO1 USP10 USP36 UTP11 UTP14A UTP15 UTP18 UTP20 UTP23 UTP3 UTP4 UTP6 VCP VIM VPS50 VPS9D1 VSIG8 WBP11 WBP1L WDR3 WDR33 WDR36 WDR43 WDR46 WDR6 WDR75 WRAP53 WT1 XIRP1 XPO1 XPO5 XPOT XRCC5 XRCC6 XRN1 XRN2 YARS1 YARS2 YBX1 YBX2 YBX3 YLPM1 YRDC YTHDC1 YTHDC2 YTHDF1 YTHDF2 YTHDF3 YWHAE YWHAG YWHAZ YY1 ZBP1 ZC3H10 ZC3H11A ZC3H12A ZC3H13 ZC3H14 ZC3H15 ZC3H18 ZC3H4 ZC3H7A ZC3H7B ZC3H8 ZC3HAV1 ZCCHC17 ZCCHC24 ZCCHC3 ZCCHC7 ZCCHC8 ZCCHC9 ZCRB1 ZFC3H1 ZFP36 ZFP36L1 ZFP36L2 ZFR ZFTA ZMAT1 ZMAT2 ZMAT3 ZMAT4 ZNF106 ZNF207 ZNF239 ZNF326 ZNF346 ZNF385A ZNF385B ZNF385C ZNF385D ZNF579 ZNF598 ZNF622 ZNF638 ZNF74 ZNF768 ZNFX1 ZNG1A ZRANB2 ZRSR2
Column: mmc5.xlsx-Table_S4-Unnamed_17
Caption: genes with FPKM >1 in at least one sample. Among ∼2,000 DE genes found (**Table S4**)  Table S4. Differential Expression Results for WT and AVL9- or DENND5A-KD Cells, Related to Figure 4

Genes (911): A1CF AARS1 AARS2 AARSD1 AATF ABCF1 ABT1 ABTB1 ACAA2 ACIN1 ACO1 ACTN1 ACTN4 ADAD1 ADAD2 ADAR ADARB1 ADARB2 ADAT1 ADD1 ADK AFF2 AGFG1 AGO1 AGO2 AGO3 AGO4 AHCYL1 AHNAK AIMP1 AKAP1 AKAP17A AKAP8 AKAP8L ALDH18A1 ALDH6A1 ALDOA ALG13 ALKBH5 ALKBH8 ANG ANGEL2 ANKHD1 ANKRD17 ANP32A ANXA1 ANXA11 ANXA2 ANXA7 APEH APEX1 API5 APOBEC1 APOBEC2 APOBEC3B APOBEC3C APOBEC3F APOBEC3G APTX AQR ARCN1 ARF1 ARHGEF1 ARL6IP4 ASCC1 ASCC3 ASS1 ATP5F1A ATP5F1C ATXN1 ATXN1L ATXN2 ATXN2L AUH BAG4 BARD1 BAZ2A BCCIP BCLAF1 BICC1 BMS1 BOLL BOP1 BRCA1 BRIX1 BST2 BTF3 BUD13 BYSL BZW1 C11orf68 C14orf93 C1D C1QBP C1orf35 C1orf52 C2orf15 C4BPA CACTIN CALR CANX CAPRIN1 CAPRIN2 CARHSP1 CARS1 CASC3 CAST CBX4 CBX6 CBX7 CBX8 CCAR1 CCAR2 CCDC124 CCDC137 CCDC47 CCDC59 CCDC86 CCDC9 CCDC9B CCNT1 CCNT2 CCT3 CCT4 CCT6A CDC40 CDC42EP4 CDC5L CDK11B CDK13 CDK9 CDKN2A CDKN2AIP CEBPZ CELF1 CELF2 CELF3 CELF4 CELF5 CELF6 CFAP20 CFAP65 CHCHD1 CHD2 CHD3 CHERP CHLSN CHTOP CIRBP CISD2 CKAP4 CLK3 CLNS1A CLTC CMSS1 CNBP CNOT1 CNOT4 CNOT6 CNOT7 CNOT8 CNP COA1 COA6 COL14A1 COPS5 CORO1A CPEB1 CPEB2 CPEB3 CPEB4 CPNE3 CPSF1 CPSF2 CPSF3 CPSF4 CPSF4L CPSF6 CPSF7 CRKL CRNKL1 CRYZ CS CSDC2 CSDE1 CSNK1E CSRP1 CSTB CSTF1 CSTF2 CSTF2T CSTF3 CTIF CTNNA1 CTU1 CTU2 CWC15 CWC22 DAP3 DARS1 DARS2 DAZ1 DAZ2 DAZ3 DAZ4 DAZAP1 DAZL DBR1 DCAF13 DCD DCN DCP1A DCP1B DCP2 DCPS DDX1 DDX10 DDX11 DDX17 DDX18 DDX19A DDX19B DDX21 DDX23 DDX24 DDX25 DDX27 DDX28 DDX31 DDX39A DDX39B DDX3X DDX3Y DDX41 DDX42 DDX43 DDX46 DDX47 DDX49 DDX5 DDX50 DDX51 DDX52 DDX53 DDX54 DDX55 DDX56 DDX59 DDX6 DDX60 DDX60L DEK DENR DGCR8 DHFR DHFR2 DHX15 DHX16 DHX29 DHX30 DHX32 DHX33 DHX34 DHX35 DHX36 DHX37 DHX38 DHX40 DHX57 DHX58 DHX8 DHX9 DIAPH1 DICER1 DIDO1 DIMT1 DIS3 DIS3L DIS3L2 DKC1 DLX2 DMGDH DNAJC17 DNAJC2 DNAJC21 DND1 DNM1 DNMT1 DNTTIP2 DPPA5 DQX1 DROSHA DSP DUS2 DUS3L DUSP11 DUSP14 DUT DXO DYNC1H1 DYNC1LI1 DZIP3 EARS2 EBNA1BP2 EDC3 EDF1 EEF1A1 EEF1A2 EEF1B2 EEF1D EEF1E1 EEF1G EEF2 EEF2K EEFSEC EFTUD2 EIF1 EIF1AD EIF1AX EIF1AY EIF1B EIF2A EIF2AK2 EIF2AK4 EIF2B1 EIF2B2 EIF2B3 EIF2B4 EIF2B5 EIF2D EIF2S1 EIF2S2 EIF2S3 EIF3A EIF3B EIF3C EIF3CL EIF3D EIF3E EIF3F EIF3G EIF3H EIF3I EIF3J EIF3K EIF3L EIF3M EIF4A1 EIF4A2 EIF4A3 EIF4B EIF4E EIF4E1B EIF4E2 EIF4E3 EIF4ENIF1 EIF4G1 EIF4G2 EIF4G3 EIF4H EIF5 EIF5A EIF5A2 EIF5AL1 EIF5B EIF6 ELAC2 ELAPOR1 ELAVL1 ELAVL2 ELAVL3 ELAVL4 EMG1 ENDOU ENDOV ENO1 EP300 EPPK1 EPRS1 ERAL1 ERH ERI1 ERI3 ESF1 ESRP1 ESRP2 ETF1 EWSR1 EXD1 EXOSC1 EXOSC10 EXOSC2 EXOSC3 EXOSC4 EXOSC5 EXOSC6 EXOSC7 EXOSC8 EXOSC9 EYA1 EZH2 EZR FAM120A FAM120C FAM133B FAM32A FAM50A FARS2 FARSA FARSB FASN FASTK FASTKD1 FASTKD2 FASTKD3 FASTKD5 FAU FBL FBLL1 FBRSL1 FCF1 FDPS FDXACB1 FIP1L1 FKBP3 FKBP4 FLNA FLNB FLYWCH2 FMR1 FNDC3A FNDC3B FRG1 FSAF1 FSCN1 FTSJ3 FUBP1 FUBP3 FUS FXR1 FXR2 FYTTD1 G3BP1 G3BP2 GANAB GAR1 GCN1 GDI2 GEMIN5 GFM1 GFM2 GIGYF2 GLRX3 GNL2 GNL3 GNL3L GOLGB1 GOT2 GPATCH4 GPATCH8 GRB2 GRB7 GRN GRSF1 GRWD1 GSPT1 GSPT2 GTF2E2 GTF2F1 GTF2H2 GTF2H3 GTF3A GTPBP1 GTPBP10 GTPBP2 GTPBP4 H1-0 H1-10 H1-2 H1-3 H1-4 H1-5 H4C1 H4C11 H4C12 H4C13 H4C14 H4C15 H4C16 H4C2 H4C3 H4C4 H4C5 H4C6 H4C8 H4C9 HADHB HARS2 HBP1 HBS1L HDAC2 HDGF HDLBP HEATR1 HEATR6 HELB HELZ HENMT1 HERC5 HEXIM1 HEXIM2 HLA-A HLTF HMGB1 HMGB2 HMGB3 HMGN2 HMGN5 HNRNPA0 HNRNPA1 HNRNPA1L2 HNRNPA2B1 HNRNPA3 HNRNPAB HNRNPC HNRNPCL1 HNRNPD HNRNPDL HNRNPF HNRNPH1 HNRNPH2 HNRNPH3 HNRNPK HNRNPL HNRNPLL HNRNPM HNRNPR HNRNPU HNRNPUL1 HNRNPUL2 HOXB6 HSD17B10 HSP90AA1 HSP90AB1 HSP90B1 HSPA8 HSPA9 HSPB1 HSPD1 HSPE1 HTATSF1 HUWE1 IBA57 IFI16 IFIH1 IFIT1 IFIT1B IFIT2 IFIT3 IFIT5 IGF2BP1 IGF2BP2 IGF2BP3 IGHMBP2 ILF2 ILF3 IMMT IMP3 IMP4 IMPDH1 IMPDH2 IPO5 IREB2 ISG20 ISG20L2 ISY1 JAKMIP1 JMJD6 JUN KARS1 KCTD12 KDM1A KDM2B KHDC1 KHDC3L KHDC4 KHDRBS1 KHDRBS2 KHDRBS3 KHNYN KHSRP KIF1C KIN KMT2C KNOP1 KPNA2 KPNB1 KRI1 KRR1 KRT18 KTN1 KYAT3 L1TD1 LARP1 LARP1B LARP4 LARP4B LARP6 LARP7 LAS1L LBR LGALS1 LGALS3 LIN28A LIN28B LLPH LONP1 LRP1 LRPPRC LRRC47 LRRC59 LRRFIP1 LSM1 LSM10 LSM11 LSM14A LSM14B LSM2 LSM3 LSM4 LSM5 LSM6 LSM7 LTA4H LUC7L LUC7L2 LUC7L3 LUZP4 LYAR MACF1 MAGOH MAGOHB MAK16 MANF MAP4 MAPRE1 MARF1 MARK2 MATR3 MAZ MBD2 MBNL1 MBNL2 MBNL3 MCAT MCRS1 MCTS1 MDH2 MECP2 MEF2C MEPCE METAP2 METTL1 METTL14 METTL16 METTL3 MEX3A MEX3B MEX3C MEX3D MFAP1 MIF4GD MKI67 MKRN1 MKRN2 MORC3 MOV10 MOV10L1 MPHOSPH10 MPHOSPH6 MRM1 MRPL1 MRPL10 MRPL11 MRPL12 MRPL13 MRPL14 MRPL15 MRPL16 MRPL18 MRPL2 MRPL20 MRPL21 MRPL22 MRPL23 MRPL27 MRPL28 MRPL3 MRPL32 MRPL37 MRPL39 MRPL4 MRPL40 MRPL41 MRPL42 MRPL43 MRPL44 MRPL45 MRPL54 MRPL58 MRPL9 MRPS11 MRPS12 MRPS14 MRPS15 MRPS17 MRPS21 MRPS23 MRPS24 MRPS26 MRPS28 MRPS30 MRPS31 MRPS35 MRPS5 MRPS6 MRPS7 MRPS9 MRTO4 MSI1 MSI2 MSN MTCL1 MTDH MTERF1 MTERF4 MTHFSD MTIF2 MTIF3 MTO1 MTPAP MTRF1 MTRF1L MTRFR MYBBP1A MYEF2 MYH4 MYH9 MYO18A MYO5A NAA15 NAA38 NABP1 NAF1 NANOS1 NANOS2 NANOS3 NAP1L1 NAP1L4 NAT10 NBPF10 NCBP1 NCBP2 NCBP2L NCBP3 NCOA5 NDUFV3 NFX1 NGDN NGRN NHP2 NIFK NIP7 NKAP NKRF NLRP11 NMD3 NME1 NOA1 NOC2L NOC3L NOC4L NOCT NOL10 NOL11 NOL12 NOL3 NOL4 NOL6 NOL7 NOL8 NOL9 NOLC1 NOM1 NONO NOP10 NOP14 NOP16 NOP2 NOP53 NOP56 NOP58 NOP9 NOSIP NOVA1 NOVA2 NPM1 NPM3 NQO1 NR0B1 NSA2 NSRP1 NSUN2 NSUN3 NSUN4 NSUN5 NSUN6 NSUN7 NTPCR NUCKS1 NUCLEOLIN NUDT1 NUDT16 NUDT16L1 NUDT21 NUDT4 NUDT5 NUDT7 NUFIP1 NUFIP2 NUP42 NUP98 NUSAP1 NVL NXF1 NXF2 NXF2B NXF3 OAS1 OAS2 OAS3 OASL OOEP OTUD4 P4HB PA2G4 PABPC1 PABPC1L PABPC1L2A PABPC1L2B PABPC3 PABPC4 PABPC4L PABPC5 PABPN1 PABPN1L PAIP1 PAIP2 PAN3 PAPOLA PAPOLB PAPOLG PARK7 PARN PARP1 PARP12 PARS2 PATL1 PATL2 PCBP1 PCBP2 PCBP3 PCBP4 PCDH20 PCDHGA9 PCF11 PCP4 PCSK9 PDAP1 PDCD11 PDCD4 PDIA3 PDIA4 PEBP1 PEF1 PEG10 POLR1G PUM3 RACK1 RADX RAMAC RBM48 RIDA RIGI RPP25L RTCB RTRAF SELENOH SHFL SNU13 SPOUT1 TASOR TEFM TENT4B TENT5A TSLIG3A TSLIG3B UTP25 UTP4 VIRMA YBX3
Column: mmc5.xlsx-Table_S4-Unnamed_18
Caption: genes with FPKM >1 in at least one sample. Among ∼2,000 DE genes found (**Table S4**)  Table S4. Differential Expression Results for WT and AVL9- or DENND5A-KD Cells, Related to Figure 4

Genes (829): A1CF AAR2 AARS1 AARS2 ABT1 ACIN1 ADAD1 ADAD2 ADAR ADARB1 ADARB2 ADAT1 ADAT2 ADAT3 AFF2 AGGF1 AGO1 AGO2 AGO3 AGO4 AHCYL1 AICDA AKAP17A AKAP8L ALKBH5 ALKBH8 ALYREF APOBEC1 APOBEC2 APOBEC4 APP AQR ARL6IP4 ATXN1 BCAS2 BICD1 BMS1 BOP1 BRDT BUD13 BUD23 BUD31 BYSL C1D C1QBP CACTIN CASC3 CCAR1 CCAR2 CCNH CCNL1 CD2BP2 CDC40 CDC5L CDC73 CDK12 CDK13 CDK5RAP1 CDK7 CDKAL1 CDKN2A CELF1 CELF2 CELF3 CELF4 CELF5 CELF6 CHD7 CHERP CHTOP CIRSR CLASRP CLNS1A CLP1 CMTR1 CMTR2 CNOT6L CPEB1 CPSF1 CPSF2 CPSF3 CPSF4 CPSF6 CPSF7 CRNKL1 CSDC2 CSNK1D CSNK1E CSTF1 CSTF2 CSTF2T CSTF3 CTNNBL1 CTU1 CTU2 CWC15 CWC22 CWC27 DBR1 DCAF13 DCPS DDX1 DDX17 DDX20 DDX21 DDX23 DDX27 DDX39A DDX39B DDX41 DDX46 DDX47 DDX49 DDX5 DDX51 DDX52 DDX54 DDX56 DEDD2 DGCR8 DHX15 DHX16 DHX29 DHX30 DHX32 DHX33 DHX34 DHX35 DHX36 DHX37 DHX38 DHX40 DHX57 DHX8 DHX9 DICER1 DIMT1 DIS3 DIS3L DIS3L2 DKC1 DNAJC8 DQX1 DROSHA DUS1L DUS2 DUS3L DUS4L DUSP11 EBNA1BP2 EFTUD2 EIF4A3 EIF6 ELAC1 ELAC2 ELAVL1 ELAVL2 ELAVL4 ELP3 EMG1 ERCC2 ERCC3 ERI1 ERI2 ERI3 ERN1 ERN2 ESRP1 ESRP2 ESS2 EXOSC1 EXOSC10 EXOSC2 EXOSC3 EXOSC4 EXOSC5 EXOSC6 EXOSC7 EXOSC8 EXOSC9 FARS2 FASTKD5 FAU FBL FBLL1 FCF1 FDXACB1 FIP1L1 FRG1 FTSJ1 FTSJ3 FUS GAR1 GCFC2 GEMIN2 GEMIN4 GEMIN5 GEMIN6 GEMIN7 GEMIN8 GPATCH1 GPKOW GRSF1 GTF2F1 GTF2F2 GTF2H1 GTF2H2 GTF2H3 GTF2H4 GTF2H5 GTPBP3 H2AB1 H2AB2 H2AB3 HEATR1 HELB HNRNPA0 HNRNPA1 HNRNPA1L2 HNRNPA2B1 HNRNPA3 HNRNPC HNRNPD HNRNPDL HNRNPF HNRNPH1 HNRNPH2 HNRNPH3 HNRNPK HNRNPL HNRNPLL HNRNPM HNRNPR HNRNPU HNRNPUL1 HSD17B10 HSPA8 HTATSF1 IMP3 IMP4 INTS1 INTS10 INTS11 INTS12 INTS2 INTS3 INTS4 INTS5 INTS6 INTS7 INTS8 INTS9 ISG20 ISG20L2 ISY1 IVNS1ABP IWS1 JMJD6 KARS1 KHDRBS1 KHSRP KIN KRR1 LAGE3 LARP6 LARP7 LAS1L LCMT2 LEO1 LGALS3 LIN28A LIN28B LSM1 LSM10 LSM11 LSM2 LSM3 LSM4 LSM5 LSM6 LSM7 LTV1 LUC7L LUC7L2 LUC7L3 M1AP MAGOH MAGOHB MAK16 MBNL1 MBNL2 MBNL3 METTL1 METTL14 METTL15 METTL16 METTL25B METTL2A METTL2B METTL3 MNAT1 MOCS3 MPHOSPH10 MPHOSPH6 MRM1 MRM2 MRM3 MRPL44 MRPS11 MRPS9 MRTO4 MTERF4 MTFMT MTO1 MTPAP MTREX NAA38 NAF1 NAT10 NCBP1 NCBP2 NCBP2L NCBP3 NGDN NHP2 NOB1 NOC4L NOCT NOL11 NOL3 NOL6 NOL8 NOL9 NOLC1 NONO NOP10 NOP14 NOP2 NOP56 NOP58 NOVA1 NOVA2 NPM3 NSA2 NSRP1 NSUN2 NSUN3 NSUN4 NSUN5 NUDT21 NUFIP1 OSGEP OSGEPL1 PA2G4 PABPC1 PABPC1L PABPC4 PABPN1 PAF1 PAN2 PAN3 PAPOLA PAPOLB PAPOLG PCBP1 PCBP2 PCF11 PDCD11 PDCD7 PDE12 PELP1 PES1 PHF5A PHRF1 PIN4 PIWIL2 PLRG1 PNN PNO1 PNPT1 POLDIP3 POLR2A POLR2B POLR2C POLR2D POLR2E POLR2F POLR2G POLR2H POLR2I POLR2J POLR2K POLR2L POP1 POP4 POP5 POP7 PPARGC1A PPIE PPIG PPIH PPIL1 PPIL3 PPP1R8 PPP1R9B PPP2CA PPP2R1A PPP4R2 PPWD1 PQBP1 PRKACA PRKRA PRMT5 PRMT7 PRORP PRP4K PRPF18 PRPF19 PRPF3 PRPF31 PRPF38A PRPF38B PRPF39 PRPF4 PRPF40A PRPF40B PRPF6 PRPF8 PSIP1 PSPC1 PTBP1 PTBP2 PTBP3 PTCD1 PTCD2 PUF60 PUS1 PUS10 PUS3 PUS7 PUS7L PUSL1 PWP2 QKI QTRT1 QTRT2 RALY RAMAC RAVER1 RAVER2 RBFA RBFOX1 RBFOX2 RBFOX3 RBM10 RBM11 RBM15 RBM15B RBM17 RBM20 RBM22 RBM23 RBM25 RBM26 RBM27 RBM28 RBM3 RBM38 RBM39 RBM4 RBM41 RBM4B RBM5 RBM6 RBM8A RBMS1 RBMS2 RBMX RBMX2 RBMXL1 RBMY1A1 RBMY1B RBMY1C RBMY1D RBMY1E RBMY1F RBMY1J RBPMS RCL1 RIOK1 RIOK2 RIOK3 RNASEL RNF113A RNF113B RNGTT RNMT RNPC3 RNPS1 RP9 RPF1 RPF2 RPL10 RPL10A RPL11 RPL12 RPL13 RPL13A RPL14 RPL15 RPL17 RPL18 RPL18A RPL19 RPL21 RPL22 RPL23 RPL23A RPL24 RPL26 RPL26L1 RPL27 RPL27A RPL28 RPL29 RPL3 RPL30 RPL31 RPL32 RPL34 RPL35 RPL35A RPL36 RPL36A RPL37 RPL37A RPL38 RPL39 RPL3L RPL4 RPL41 RPL5 RPL6 RPL7 RPL7A RPL7L1 RPL8 RPL9 RPLP0 RPLP1 RPLP2 RPP14 RPP21 RPP25 RPP30 RPP38 RPP40 RPS10 RPS11 RPS12 RPS13 RPS14 RPS15 RPS15A RPS16 RPS17 RPS18 RPS19 RPS2 RPS20 RPS21 RPS23 RPS24 RPS25 RPS26 RPS27 RPS27A RPS27L RPS28 RPS29 RPS3 RPS3A RPS4X RPS4Y1 RPS5 RPS6 RPS7 RPS8 RPS9 RPSA RPUSD1 RPUSD2 RPUSD3 RPUSD4 RRAGC RRP1 RRP1B RRP36 RRP7A RRP8 RRP9 RRS1 RSRC1 RTCA RTCB RTRAF SAMTOR SAP18 SARNP SART1 SART3 SBDS SCAF1 SCAF11 SCAF8 SCNM1 SENP3 SETX SF1 SF3A1 SF3A2 SF3A3 SF3B1 SF3B2 SF3B3 SF3B4 SF3B5 SF3B6 SFPQ SFSWAP SIRT1 SLBP SLU7 SMAD1 SMAD2 SMAD3 SMN1 SMN2 SMNDC1 SNIP1 SNRNP200 SNRNP25 SNRNP27 SNRNP35 SNRNP40 SNRNP48 SNRNP70 SNRPA SNRPA1 SNRPB SNRPB2 SNRPC SNRPD1 SNRPD2 SNRPD3 SNRPE SNRPF SNRPG SNRPN SNU13 SNUPN SNW1 SON SPEN SREK1 SREK1IP1 SRFBP1 SRPK1 SRPK2 SRRM1 SRRM2 SRRM4 SRRT SRSF1 SRSF10 SRSF11 SRSF12 SRSF2 SRSF3 SRSF4 SRSF5 SRSF6 SRSF7 SRSF8 SRSF9 SSB SSU72 STRAP SUGP1 SUGP2 SUPT5H SUPT6H SUPV3L1 SUV39H1 SYF2 SYMPK SYNCRIP TARBP1 TARBP2 TARDBP TBL3 TDRD9 TENT2 TENT4B TERT TEX10 TFB1M TFB2M TFIP11 TGS1 THG1L THOC1 THOC2 THOC3 THOC5 THOC6 THOC7 THRAP3 THUMPD1 TMTC1 TP53RK TPRKB TRA2A TRA2B TRDMT1 TRIT1 TRMO TRMT1 TRMT10A TRMT10C TRMT11 TRMT112 TRMT13 TRMT1L TRMT2A TRMT2B TRMT44 TRMT5 TRMT6 TRMT61A TRMT61B TRMT9B TRMU TRNT1 TRPT1 TRUB1 TRUB2 TSEN15 TSEN2 TSEN34 TSEN54 TSLIG1 TSLIG2 TSLIG3B TSR1 TSR2 TSR3 TTF2 TUT1 TUT4 TUT7 TXNL4A TXNL4B TYW1 TYW1B TYW2 TYW3 TYW5 U2AF1 U2AF1L4 U2AF2 U2SURP UBA5 UBA52 UBL5 UPF3B URM1 USB1 USP39 USP4 USP49 UTP11 UTP14A UTP14C UTP15 UTP18 UTP20 UTP23 UTP25 UTP3 UTP4 UTP6 VIRMA WBP11 WBP4 WDR12 WDR18 WDR3 WDR33 WDR36 WDR4 WDR43 WDR46 WDR55 WDR75 WDR77 WDR83 WDR97 WT1 WTAP XAB2 XRN2 YBEY YBX1 YRDC YTHDC1 YTHDC2 ZC3H11A ZC3H3 ZCCHC8 ZCRB1 ZFC3H1 ZMAT2 ZMAT5 ZNF326 ZNF473 ZNF638 ZPR1 ZRANB2
Column: mmc5.xlsx-Table_S4-Unnamed_19
Caption: genes with FPKM >1 in at least one sample. Among ∼2,000 DE genes found (**Table S4**)  Table S4. Differential Expression Results for WT and AVL9- or DENND5A-KD Cells, Related to Figure 4

Genes (108): ABI1 ABI3 ACTN1 ACTN2 ACTN3 ACTN4 AKAP4 ALS2 AMOT APBB1 APBB2 ARAP3 ARF6 ARFIP2 ATP6V0A4 B4GALT1 BCAR1 CABP4 CACNA1A CCDC88A CD2AP CDC42 CDH13 CDH23 CDK5 CDK5R1 CDK6 CEP290 CLIC1 CLIC4 CLIC5 CLN3 CROCC CTTN CYFIP1 DBNL DNAH9 DNAI1 DNAI2 DNALI1 DOCK4 DRC4 DTNBP1 EFHC1 ENPP7 ESPN EVL EZR FAP FGD1 FGD2 FGD4 FGD5 FGD6 GHRL GHSR INPP5J INPP5K IQCB1 ITGA5 ITGB1 ITGB1BP1 ITLN1 ITPR3 LAYN MAPT MARK4 MTMR14 MYH9 MYO1A MYO1C MYO3A MYO5A MYO6 MYO7A NEFH NEFL NEFM NF1 NME2 NRSN1 OXCT2 PCDH15 PDPN PKD2 PKHD1 PPT1 RAB35 ROPN1B RPGRIP1L S100A11 S100A6 S100B SCYL3 SI SLC22A12 SOD1 SPAG6 SYNPO TBC1D10A TESC TGFB2 TLN1 TMPRSS15 TSC1 USH1C WASF2 WHRN
Column: mmc5.xlsx-Table_S4-Unnamed_20
Caption: genes with FPKM >1 in at least one sample. Among ∼2,000 DE genes found (**Table S4**)  Table S4. Differential Expression Results for WT and AVL9- or DENND5A-KD Cells, Related to Figure 4

Genes (390): ABLIM1 ACVRL1 AGGF1 AMOT AMTN ANG ANGPTL3 ANGPTL4 APLP1 ATP5IF1 BAX BRAF BTG1 C1GALT1 CANX CCL2 CCM2 CDH13 CDX1 CEBPG CEP290 CHRNA7 COL18A1 COL4A2 COL4A3 COL5A3 COL9A1 COMP CRX CUL7 CXCL8 DCN DCSTAMP DGCR2 DGCR6 DSCAML1 EGF EGFL7 ELN EMCN ENG EPGN EPHB4 ERAP1 EREG ETV7 FABP1 FGD1 FGF10 FGF16 FGF2 FLI1 FOXC1 FOXN1 FOXO4 GAA GLI2 GLMN GNPAT GYPC HCCS HEY1 HEY2 HRAS HTATIP2 HTT IL17F IL18 IL7 ITGA2 ITGAX LAMB1 LHX1 LHX3 LSR LY6H MSX1 MYBPC3 MYH6 MYH7 MYH9 NF1 NKX6-1 NOTCH2 NOTCH4 NPPB NPR1 NRP1 NUCLEOLIN ODAM ONECUT2 PAX3 PAX4 PAX5 PAX6 PCSK9 PDX1 PF4 PGAP6 PIP4P1 PIP4P2 PITX2 PITX3 PKD2 PLAC1 PLG PML POU1F1 PROK2 PROX1 PTCH1 RASA1 RBSN RHOB RNH1 ROBO4 RORB RUNX1 SCG2 SERPINF1 SFTPB SHH SHROOM2 SIX6 SNX17 SNX18 SNX19 SNX2 SNX20 SNX21 SNX25 SNX27 SNX3 SNX30 SNX31 SNX32 SNX33 SNX4 SNX5 SNX6 SNX7 SNX8 SNX9 SOD1 SORL1 SORT1 SPACA3 SPACA7 SPAST SPG11 SPG21 SPHK1 SPHK2 SPINK5 SPNS1 SPNS2 SPNS3 SPPL2A SPPL2B SPPL3 SPRY2 SPTBN2 SQSTM1 SRC SRGN SRPX ST8SIA2 STAB1 STAM STAM2 STAMBP STARD3 STARD3NL STEAP1 STEAP1B STEAP2 STEAP3 STEAP4 STK11IP STMN2 STS STX12 STX17 STX2 STX3 STX4 STX6 STX7 STX8 STXBP2 SUN2 SYK SYNDIG1 SYT3 SYT5 SYT7 SYTL4 TAB1 TAB2 TAB3 TBC1D12 TBC1D14 TBC1D16 TBC1D17 TBC1D25 TBC1D5 TBK1 TBX1 TBX3 TBX4 TCIRG1 TCN2 TECPR1 TF TFRC TGFB1 TGFB2 TGFB3 TGFBR1 TGFBRAP1 TGOLN2 THY1 TIAL1 TICAM1 TICAM2 TINAG TINAGL1 TJAP1 TLE1 TLE2 TLE3 TLE5 TLR3 TLR4 TLR7 TLR8 TLR9 TM6SF1 TM9SF1 TM9SF2 TMBIM1 TMEM106B TMEM127 TMEM138 TMEM150A TMEM150B TMEM150C TMEM163 TMEM165 TMEM175 TMEM176B TMEM184A TMEM192 TMEM208 TMEM59 TMEM63A TMEM74 TMEM79 TMEM9 TMEM97 TMEM9B TMUB1 TNF TNFAIP1 TNFAIP3 TNFSF12 TNIK TNK2 TNNI3 TOM1 TOM1L1 TP53INP1 TP53INP2 TPCN1 TPCN2 TPP1 TPT1 TRAF3 TRAF6 TRAK1 TRAK2 TRAPPC10 TRIM21 TRIM23 TRIM27 TRIM3 TRIP10 TSC2 TSG101 TSPAN1 TTPA TUBA1A TUBG1 TUBGCP4 TXNDC5 TYR TYRP1 UBA1 UBA52 UBAP1 UBB UBC UBE2D3 UBQLN1 UBQLN2 UBQLN4 ULK1 UNC13D UNC93B1 USE1 USP10 USP33 USP4 USP5 USP6 USP8 UTS2R UVRAG VAC14 VAMP1 VAMP2 VAMP3 VAMP4 VAMP5 VAMP7 VAMP8 VANGL2 VASN VCAM1 VCAN VEGFA VMA21 VMP1 VOPP1 VPS11 VPS16 VPS18 VPS25 VPS26A VPS26B VPS28 VPS29 VPS33A VPS33B VPS35 VPS36 VPS37A VPS37B VPS37C VPS37D VPS39 VPS41 VPS45 VPS4A VPS4B VPS52 VPS53 VPS8 VTA1 VTI1A VTI1B WASF2 WASHC1 WDFY1 WDFY2 WDFY3 WDR11 WDR41 WDR44 WDR48 WDR72 WDR83 WIPI1 WIPI2 WLS WNT3A YKT6 ZC3HAV1 ZDHHC2 ZFYVE1 ZFYVE16 ZFYVE21 ZFYVE26 ZFYVE27 ZFYVE28 ZFYVE9 ZIC1 ZNRF1 ZNRF2 ZP2
Column: mmc5.xlsx-Table_S4-Unnamed_21
Caption: genes with FPKM >1 in at least one sample. Among ∼2,000 DE genes found (**Table S4**)  Table S4. Differential Expression Results for WT and AVL9- or DENND5A-KD Cells, Related to Figure 4

Paper: PMC7567049 (part 5 of 8)
